Source: Rummagene, which extracts columns of genes from supplementary tables. Genes are given as human symbols even where the study used another organism, and not in the table's order.

Genes (143): ACTN1, ACTN4, ACTR3, AGPS, AHNAK, ANXA6, AP2A1, APEH, APMAP, ATP1A1, ATP1B1, ATP2A2, CAD, CANX, CARM1, CASP4, CBX3, CLIC4, CLTC, COL7A1, COXFA4, CS, CSNK2B, CSRP2, DDOST, DHX9, DSP, DUT, DYNC1H1, EEF1A1, EEF1A2, EIF2A, ELOVL1, ENO2, EPB41L2, ERI1, FAHD1, FAM3C, FASN, FCHO2, FKBP10, FLNA, FLNB, FLNC, FYRD1, HLA-A, HLA-B, HLA-C, HNRNPK, HNRNPR, HNRNPUL2, HSD17B10, HSPD1, IARS2, IFIT3, IGF2R, IPO5, ITGAV, KARS1, LAMB1, LAMC1, LMCD1, LOXL2, LRRC59, MACROD1, MATR3, MELTF, MESD, MGST1, MIF, MPRIP, MRPS6, MSH2, MTCH2, MTREX, MYH9, MYL6, MYOF, NAMPT, NARS1, NBEAL2, NME1-NME2, NPEPL1, NSUN2, NUP93, OCIAD2, OSTC, PA2G4, PAICS, PALLD, PCNA, PDHA1, PFN1, PHGDH, PIGT, PLAA, PLEC, PLS1, POLR1E, PRKDC, PRPF8, PSMD12, PTGES3, RAB5C, RAC1, RANGAP1, RARS1, RNPEP, RPL10, RPL12, RPL7A, RPS11, RPS3, RPS4X, RPS8, RUFY1, SDHA, SEPHS1, SFN, SLC25A5, SMS, SNRNP200, SNRPD2, SPTBN1, SRSF9, SSRP1, STK39, STRAP, TATDN1, TCP1, TF, TMPO, TNPO1, TRAF2, TRMT112, TXN, UQCRC2, VCP, VDAC2, VPS28, XPO1, YWHAZ, ZMYM3
Column: 41467_2026_78274_MOESM3_ESM.xlsx-Supplementary_Data_1-Unnamed_2

Paper: PMC13728156
